Paper: PMC8773327
Gene lists read by software from the paper's tables and supplementary files (Rummagene). Names were converted to human gene symbols, whatever the organism studied; row order is not kept.

Column: biomedicines-10-00063.nxml--ID_Sample
Caption: for this study, with their genotype and diagnosis, are reported in Table 1 and **Table 2**  HLA-DQ and -DR genotypes of Italian celiac disease patients chosen for macrophages analysisCD14CD18CD20CD25CD31CD35CD07CD11CD21CD24CD26CD30CD34CD55
Genes (10): CD14, CD24, CD34, CD55, CR1, CR2, DPP4, ITGB2, PECAM1, TNFRSF8
